Paper: PMC12595816
Source: Rummagene, which extracts columns of genes from supplementary tables. Genes are given as human symbols even where the study used another organism, and not in the table's order.

Column: 12864_2025_12147_MOESM11_ESM.xlsx-Table_S3-Table_S3_DEGs_with_high_expression_in_infected_pulmonary_cells_compared_to_uninfected_cells
Genes (35): ABR, ACTR3, ARAP2, AREL1, ATP13A5, CCND2, CLDN4, DNMT1, DNTTIP2, EFTUD2, EIF4EBP3, ETFB, EXT2, FHDC1, ICAM2, KIDINS220, KIF16B, MCPH1, MRC1, MYO5C, NDUFA11, NPLOC4, NUMB, PIK3CA, RABGGTB, RFWD3, RGS2, TRPS1, UBE3A, YPEL3, ZFP57, ZNF106, ZNF207, ZNF300, ZNF608

Column: 12864_2025_12147_MOESM11_ESM.xlsx-Table_S3-Unnamed_1
Genes (111): ACSL4, APPL1, ARHGAP12, ARHGAP19, ARHGAP21, ARHGEF12, ARID1A, ASPM, ATP5F1B, ATP6V0E1, BCL2L13, BRAF, BRD10, BRD3, BTAF1, BZW2, CACNA2D3, CAMSAP1, CDCA4, CDH1, CDO1, CEP83, CNOT2, CTDSP1, CTNNA1, DAD1, DCTN4, DDRGK1, DENND1B, DNAJB12, DOCK5, DOP1B, ECHDC1, EEF1G, EIF3J, EIF3M, ERICH1, FAM3A, FAM43A, FAR1, FERMT2, FNDC3A, FXR1, FZD4, GLO1, GPC4, GPHRA, GSTCD, HERPUD1, HIPK1, HMGXB3, HNRNPA1, HNRNPUL1, HP1BP3, IAH1, ICMT, INO80D, IRF7, KPNB1, LANCL1, LRPAP1, MAGT1, MRPL38, MRPS26, MSANTD4, MTMR12, MYO16, NAA15, NDUFS5, NKTR, NKX2-1, NOL12, OBI1, PACS2, PAK2, PBX2, PHF8, PIK3C2G, PITPNM2, PLEC, PPP1CA, PPP2R5E, PRC1, PTN, PXN, RASA1, RBM6, RBM8A, RPS27, SMAD4, SMARCA2, SMIM11, SPATA13, STX12, TADA3, TCEAL9, TCERG1, TIMM8B, TMEM243, TMEM59, TOP2B, TTN, UBE2D3, VAMP2, VGLL2, VPS13B, VPS13D, VRK1, WDR26, WDR59, WNK4

Column: 12864_2025_12147_MOESM11_ESM.xlsx-Table_S3-Unnamed_2
Genes (149): ABHD3, ALMS1, AMOTL2, ANAPC13, ANKRD50, ANXA2, ANXA7, APH1A, AQP5, ARHGAP31, ASPH, ATF4, ATP11B, ATP9A, AVL9, BOLA2B, BRCA2, C2CD2L, CA11, CCDC117, CD2AP, CD2BP2, CDC42, CDC42BPG, CDC73, CGNL1, CLASP1, COMMD8, CPNE8, CPSF7, CUEDC1, CYRIB, DAGLB, DCAF5, DEDD2, EAPP, EBAG9, EEA1, EIF5A, ELF2, ERRFI1, FAABTP, FAM219A, FHIP1A, FHIP2B, FILIP1L, FTL, GALNT1, GEMIN5, GID8, GMPS, GOLGA5, GTF2H5, HMGB1, HTRA2, ID4, IER2, IFT43, IGSF8, INTS3, ITGB5, ITPA, KCTD11, KIF13A, KLF6, LAMP2, LZTS2, MAP4K5, MFAP4, MGAT2, MOSPD2, MPHOSPH8, MRPL33, MRPS16, MSR1, MTG1, N4BP2L1, NHSL1, NPC2, NPDC1, NPRL2, NT5C3B, OGFOD2, OTULIN, PANK2, PBDC1, PBRM1, PSEN1, PSMB2, PSMD7, PTBP2, PTP4A1, RAB12, RAB32, RARA, RBX1, RC3H1, RGS14, RHOA, RHOT1, RNF144B, RNF31, RPL22L1, RRAS2, SCPEP1, SCRN2, SDR42E1, SETD2, SFXN5, SGTA, SIK3, SIN3B, SKIL, SMC1A, SNTB1, SORD, SPAG8, SPPL2A, SPTLC2, STK11, STX11, TANC2, TCIRG1, TCTN2, TEX2, TGFBR2, TGOLN2, THOC2, TM9SF3, TOR1B, TTC21B, TUBB, UBE2D3, UBE2E2, UBQLN1, UCKL1, ULK1, UPF3A, UROD, VCP, VPS11, VPS33A, WAS, XPO1, YBEY, ZBTB25, ZFYVE26, ZMIZ1, ZNF322

Column: 12864_2025_12147_MOESM12_ESM.xlsx-significant_means-Unnamed_4; 12864_2025_12147_MOESM12_ESM.xlsx-pvalues-gene_a
Genes (250): ACKR1, ACKR3, ADGRG5, ADM2, ADORA1, ADORA2A, ADORA2B, ADRB2, AGRN, ANGPT2, APP, AR, ARTN, AXL, BDNF, BMP2, BMP7, BSG, BTC, C3, C5, C5AR1, CADM1, CADM3, CCL19, CCL21, CCR7, CCRL2, CD2, CD200, CD27, CD28, CD36, CD40, CD44, CD46, CD55, CD6, CD70, CD72, CD74, CD80, CD96, CDH1, CDH2, CDH3, CDH5, CMKLR1, COL11A1, COL12A1, COL13A1, COL14A1, COL15A1, COL16A1, COL18A1, COL1A1, COL1A2, COL21A1, COL24A1, COL27A1, COL4A1, COL4A2, COL4A3, COL4A4, COL4A5, COL4A6, COL5A1, COL5A2, COL5A3, COL6A1, COL6A2, COL6A3, COL7A1, COL8A1, COL8A2, COL9A1, COPA, CRTAM, CSF1, CSF1R, CSF2, CSPG4, CTLA4, CX3CR1, CXADR, CXCL10, CXCL12, CXCL8, CXCR3, CXCR6, DLL1, DLL4, DPP4, EFNA1, EFNA2, EFNA5, EFNB2, EGFR, EPHA2, EPHA3, EPHB3, EPHB4, EPOR, ERBB2, ERBB3, ERBB4, EREG, F11R, FBN1, FGF1, FGF10, FGF18, FGF7, FGFR1, FGFR2, FGFR3, FLT1, FLT3, FLT4, FN1, FTH1, FTL, GDF9, GPR25, GPR37L1, GRIN2A, GRN, HGF, ICAM1, ICAM2, ICAM3, ICAM4, ICOSLG, IGF1, IL1B, JAG1, JAM2, JAM3, KDR, KIT, KNG1, L1CAM, LAG3, LAMA3, LAMC1, LAMP1, LCN2, LGALS3, LGALS9, LRPAP1, LTBR, MADCAM1, MDK, MERTK, MET, MMP2, MST1, NAMPT, NCAM1, NCR3, NECTIN1, NECTIN2, NGF, NOTCH1, NOTCH2, NOTCH3, NPPA, NR3C1, NRG1, NRG3, NRP1, NRP2, NTRK2, NTS, OMD, PDGFA, PDGFB, PDGFRA, PDGFRB, PLAU, PLAUR, PLD2, PLXNB1, PLXNB2, PODXL, PROC, PROS1, PSPN, PTGER2, PTGER3, PTGER4, PTGIR, PTN, PYY, RELN, RNASET2, RORB, ROS1, RSPO1, RSPO2, SCGB3A1, SELL, SELP, SEMA3E, SEMA4A, SFRP1, SFRP2, SFRP5, SHH, SLIT2, SPP1, TAC1, TBXA2R, TEK, TFRC, TGFB1, TGFB2, TGFB3, THBS1, THY1, TIMP1, TNC, TNFRSF11B, TNFRSF13C, TNFRSF17, TNFRSF1A, TNFRSF1B, TNFRSF21, TNFSF10, TNFSF12, TNFSF15, TNFSF9, TULP1, TYRO3, TYROBP, UNC5B, VCAM1, VDR, VEGFA, VEGFD, VWF, WNT11, WNT2, WNT2B, WNT3A, WNT5A, WNT7A, WNT7B, WNT9A, XCL1

Column: 12864_2025_12147_MOESM12_ESM.xlsx-significant_means-Unnamed_5; 12864_2025_12147_MOESM12_ESM.xlsx-pvalues-gene_b
Genes (245): ACKR1, ACKR4, ADGRE5, ADGRG3, ADGRG5, ADGRV1, ADRA1A, ADRA2A, ADRA2C, ADRB1, ADRB2, ALB, ALCAM, ANGPT1, ANTXR1, APP, AR, AREG, ARF1, AXL, BDKRB2, BDNF, BMP2, BMP4, BMP5, BMP6, BMP7, BMPR1A, BTC, C5AR1, CADM1, CADM3, CADM4, CCL17, CCL19, CCL20, CCR7, CD200R1, CD22, CD274, CD34, CD36, CD44, CD47, CD58, CD70, CD80, CD83, CD86, CDH2, CDH3, CDH5, CELSR2, CELSR3, CNR1, CNTF, CNTN1, COLEC12, COPA, CSF1, CSF1R, CX3CL1, CXCL12, CXCL16, CXCL8, CXCR3, CXCR4, CYSLTR2, DAG1, DLL4, DPP4, EFNA5, EFNB1, EFNB2, EGFR, ENTPD1, EPB41L1, EPHA2, EPHA3, EPHA5, EPHA7, EPHB3, EPHB4, ERBB4, F11R, FAM3C, FAS, FGF9, FGFR1, FGFR2, FGFR3, FGFR4, FGL1, FLT1, FLT3LG, FLT4, GAS6, GHRL, GPRC5B, GRN, HBEGF, HFE, HGF, HHIP, ICOS, IGF1, IGF1R, IL10, IL16, IL18, IL1A, IL1B, IL1RN, IL34, IL7, ITGAL, JAG1, JAG2, JAM3, KDR, KITLG, L1CAM, LCK, LDLR, LGALS9, LGR4, LRP1, LRP8, LSR, LTB, MERTK, MET, MIF, MRC1, MRC2, MS4A4A, MST1R, NAMPT, NCAM1, NCR3LG1, NECTIN1, NECTIN3, NECTIN4, NETO2, NOTCH1, NOTCH2, NOTCH3, NPR1, NPR2, NPR3, NPY1R, NPY2R, NR1H2, NR1H3, NR1I2, NR3C1, NRG1, NTN4, NTRK2, OXER1, P2RY6, P4HB, PDGFC, PDGFD, PDGFRA, PDGFRB, PGF, PLAUR, PLXND1, PODXL2, PPARA, PPIA, PROCR, PSAP, PTGER4, PTN, PTPRS, PTPRZ1, RARRES2, RETN, RIPK1, ROBO1, ROBO2, ROR1, RORA, RORB, RORC, RPS19, RSPO1, RXFP4, SCARA5, SELL, SELPLG, SEMA3A, SEMA3C, SEMA3F, SEMA4C, SEMA4D, SEMA4G, SEMA6A, SEMA6D, SFRP1, SFRP2, SFRP5, SHH, SLAMF1, SLC1A5, SLC22A17, SMO, SORL1, SORT1, TACR1, TEK, TGFB1, TGFBR3, THBS2, TLR8, TNFRSF12A, TNFRSF17, TNFRSF1A, TNFRSF1B, TNFRSF25, TNFRSF6B, TNFRSF9, TNFSF10, TNFSF13B, TYRO3, VDR, VEGFA, VEGFB, VEGFC, VLDLR, VSIR, WNT10A, WNT11, WNT2, WNT2B, WNT3A, WNT5A, WNT5B, WNT6, WNT7A, WNT7B, WNT9A, XPR1

Column: 12864_2025_12147_MOESM14_ESM.xlsx-Sheet1-Table_S6_Significantly_upregulated_informative_genes_from_key_gene_modules_in_infected_cells_versus_uninfected_cells_of_R_affinis_lung
Genes (8): AKAP13, ARAP2, CRIP1, EIF5B, SAT1, SF3B1, TTN, VPS13C
